Paper: PMC12040724
Gene lists read by software from the paper's tables and supplementary files (Rummagene). Names were converted to human gene symbols, whatever the organism studied; row order is not kept.

Column: CAM4-14-e70910-s003.pdf-0-RUNX1
Genes (19): CBL, KMT2D, NTRK1, MET, ALK, MSH2, ATM, PTEN, GRIN2A, AKT1, GREM1, MSH6, NRAS, MITF, PALB2, FANCA, BRCA1, POLD1, BRAF

Column: CAM4-14-e70910-s003.pdf-1-RUNX1
Genes (31): BRCA1, RAC1, CHEK2, SMAD4, BRAF, ETV6, MET, SETD2, PALB2, CTCF, PMS2, DDR2, CTNNB1, TSHR, VHL, MUTYH, BLM, MPL, KDM6A, CXCR4, NOTCH1, NRAS, CDKN2A, ARID1B, HRAS, RB1, BAP1, MAP2K1, BRIP1, SMC1A, PTCH1

Column: CAM4-14-e70910-s001.xlsx-Sheet_1-GeneSymbol; CAM4-14-e70910-s001.xlsx-Sheet_1-HGNC_ID
Genes (243): TNFRSF14, GEN1, SOX8, GATA1, AXIN2, PTEN, GATA2, STAT3, MTOR, EPAS1, EP300, CTNNA1, CDK12, DNMT3A, NOTCH3, DICER1, TP53, KCNT1, MYD88, AGRN, SDHB, TSC1, GRIN2A, ABRAXAS1, FLT3, TCF3, CD79B, MED12, NTRK3, RAD51, GSTP1, IL7R, DDR2, B2M, PIK3R2, FLT4, PMS2, NKX2-5, RET, RHEB, CDH1, CCND1, POLD1, CSF3R, BCOR, CDKN2A, LRP1B, PRDM1, BAP1, ARID1B, ATRX, PIK3CA, SPOP, BTK, TENT5C, IDH1, CSF1R, ARID1A, BRAF, PHF6, PALB2, CEBPA, AURKC, FLCN, RNF43, HOXB13, ESR1, PRKAR1A, NFKBIA, SOX9, SMAD2, NPM1, CARD11, APC, CYLD, JAK3, PRKDC, MAP3K1, SETBP1, CHEK1, SRC, MET, POLE, PDGFRB, U2AF2, EXO1, FOXL2, MSH6, COMT, TSHR, HRAS, CXCR4, KDM6A, IGF1R, KAT6A, ABL1, WT1, PPP2R1A, ERBB4, CDC73, SMO, SMARCB1, GREM1, KMT2B, ETV6, PRSS1, JAK1, KDM5C, KRAS, CIC, EZH2, GALNT12, H3C2, ERBB3, GNAS, AR, ERBB2, ALK, FH, MEN1, BRCA2, KMT2D, MPL, KDR, EGFR, MUTYH, NKX2-1, CBLB, FANCC, BCR, ROS1, NSD2, FANCD2, CUX1, FANCF, AKT3, TSC2, JAK2, MRE11, KIT, BCORL1, RAD21, ZRSR2, CD79A, SOCS1, PPM1D, TET2, NTRK2, NFE2L2, BRIP1, AKT1, AXIN1, MDM4, SMC1A, AURKA, IDH2, CTCF, NSD1, FUBP1, IRF4, HGF, RAD50, SETD2, FGFR1, FANCE, STK11, NF1, MSH2, NOTCH2, DNM2, MAP2K2, GATA3, RUNX1, BRCA1, RB1, EED, TERT, FANCA, IKZF1, SOX17, CACNA1B, FGFR4, CDK6, FGFR2, NF2, CREBBP, PDGFRA, PIK3R1, MDM2, SUFU, CBL, CDK4, VHL, RFXAP, NRAS, TGFBR2, MITF, HNF1A, CTNNB1, ERG, KMT2C, GRB7, BLM, ATR, RIT1, ADAT3, XRCC3, ARAF, TNFAIP3, PRUNE1, FANCG, TRAF3, XRCC2, MLH1, MAP2K1, ATM, CHEK2, PTCH1, SMAD4, AKT2, SMARCA4, KMT2A, FGFR3, STAG2, NTRK1, PAX5, ASXL1, SMC3, RAC1, ADA2, FBXW7, RAF1, ARID2, NOTCH1, SF3B1, FAS, MAP3K14, EGLN1, PTPN11, GNAQ, CDKN2B, NTHL1, GNA11
